Paper: PMC9886702
Gene lists read by software from the paper's tables and supplementary files (Rummagene). Names were converted to human gene symbols, whatever the organism studied; row order is not kept.

Column: 11357_2022_607_MOESM1_ESM.docx-1-Gene
Caption: frequent HGPS-causing mutation. Age, sex, and causes of death are detailed in Supplementary Table **S1**  Supplementary file1 (DOCX 68 KB)
Genes (10): DNMT3A ASXL1 TET2 CBL SRSF2 TP53 GNB1 GNAS IDH2 SF3B1

Column: 11357_2022_607_MOESM1_ESM.docx-3-Gene
Caption: frequent HGPS-causing mutation. Age, sex, and causes of death are detailed in Supplementary Table **S1**  Supplementary file1 (DOCX 68 KB)
Genes (10): GNB1 CBL JAK2 DNMT3A SF3B1 TP53 ASXL1 TET2 PPM1D SRSF2
